Paper: PMC6893264
Source: Rummagene, which extracts columns of genes from supplementary tables. Genes are given as human symbols even where the study used another organism, and not in the table's order.

Column: IJG2019-3518378.nxml--Gene_name
Caption: (CCNB1), cyclin B2 (CCNB2), MAD2 mitotic arrest deficient-like 1 (MAD2L1), and topoisomerase IIα (TOP2A) (**Table 3**)  Top 5 hub genes in the PPI networkCDK1CCNB1CCNB2MAD2L1TOP2A
Genes (5): CCNB1, MAD2L1, TOP2A, CCNB2, CDK1
